Paper: PMC11849717
Source: Rummagene, which extracts columns of genes from supplementary tables. Genes are given as human symbols even where the study used another organism, and not in the table's order.

Column: v1.xml-Table_1-Targeted_receptor
Genes (11): CR1, EGFR, THY1, CD19, CD44, SELP, PTPRC, CD4, CD38, FOLH1, TNFRSF18
